Gene lists read by software from the paper's tables and supplementary files (Rummagene). Names were converted to human gene symbols, whatever the organism studied; row order is not kept.

Genes (40): KL NFKBIA CTLA4 IL5 DHFR MMP1 PTGER3 TNFRSF1A IL6R TLR2 TNFRSF1B COL5A2 TSHR COL1A1 PON2 COL1A2 CRHBP MTHFD1 IL10RA IL18 PGRMC1 COL5A1 NAT1 CYP19A1 CYP2D6 IL10 VEGFA UGT1A1 COL3A1 EPHX2 SCNN1A PLA2G4A AP3M2 MMP3 CCL2 HSD11B1 TIMP3 NFKBIB PTGS1 TLR7
Column: pone.0003283.s002.doc-0-Gene_s
Caption: tests of associations in maternal samples and 112 were significant in fetal samples (Supplemental **Table S2**)  (0.11 MB DOC)  Click here for additional data file

Paper: PMC2553267
